Paper: PMC5302260
Gene lists read by software from the paper's tables and supplementary files (Rummagene). Names were converted to human gene symbols, whatever the organism studied; row order is not kept.

Column: foods-02-00183.nxml--Samples
Caption: measuring the tristimulus color of cocoa beans obtained from unroasted and roasted cocoa beans (**Table 2**)  The absorbance at 420 nm and the tristimulus L*, a* and b* values of cocoa beansC1C2C3C4C5CR1CR2CR3CR4CR5
Genes (6): C2 C3 C4A C5 CR1 CR2
